Source: Rummagene, which extracts columns of genes from supplementary tables. Genes are given as human symbols even where the study used another organism, and not in the table's order.

Genes (7): ACTB B2M GAPDH HPRT1 PPIG RPL13A SDHA
Column: 40850_2022_159_MOESM2_ESM.docx-0-Evaluation_and_validation_of_selected_reference_genes_1
Caption: Additional file 2

Genes (10): ACTB B2M GAPDH HPRT1 MSTN MYH3 MYOG PPIC RPL13A SDHA
Column: 40850_2022_159_MOESM1_ESM.docx-1-Genes
Caption: was assessed by the electrophoretic analysis of 28S and 18S rRNA subunits (Supplementary Fig. S**4**)  Additional file 1: Suppl. Table S1. Name, accession number, sequences, amplicon length of primer pairs used in the present experiment, and references. Suppl. Table S2. Standard curve parameters for the candidate genes. Fig. S1. Agarose gel electrophoresis of target products. Marker (left): DL2000 (DGSBio, Guangzhou, China). Marker (right): DL2000 (Vazyme, Nanjing, China). Fig. S2. Every gene displayed a single peak profile in the melting curve analysis. -d (RFU)/dT: Negative derivative ratio of fluorescent signal to temperature. Fig. S3. To validate the most suitable reference gene with myogenic regulatory genes. The relative expression of MSTN (A) in the longissimus dorsi muscle. The relative expression of MYOG (B) in the abdominal wall muscle. The relative expression of MSTN (C) in the quadriceps femoris muscle. The relative expression of MYOG (D), MYH3 (E), and MSTN (F) in New Zealand white rabbits. The relative expression of MYOG (G), MYH3 (H), and MSTN (I) in Yufeng yellow rabbits. * p < 0.05, ** p < 0.01. Fig. S4. Agarose gel electrophoresis of RNA. Marker: DL2000 (DGSBio, Guangzhou, China); 1 and 4: the longissimus dorsi muscle tissue; 2 and 5: the abdominal wall muscle tissue; 3 and 6: the quadriceps femoris muscle tissue. Fig. S5. Optimal number of reference genes for normalization under different experimental conditions. Vn/Vn + 1 indicates the pairwise variation (V) between two sequential normalization factors (NFn and NFn + 1), used to determine the optimal combination of reference genes required for accurate normalization. Values less than 0.15 suggest that another reference gene will not be required for the normalization of gene expression. Pairwise variation analysis (V) to determine the optimal number of reference genes for data normalization in three muscle tissues of New Zealand white rabbits (A), three muscle tissues of Yufeng yellow rabbits (B), the longissimus dorsi muscle tissue of New Zealand white rabbits and Yufeng yellow rabbits (C), the abdominal wall muscle tissue of New Zealand white rabbits and Yufeng yellow rabbits (D), and the quadriceps femoris muscle tissue of New Zealand white rabbits and Yufeng yellow rabbits (E)

Genes (7): ACTB B2M GAPDH HPRT1 PPIC RPL13A SDHA
Column: 40850_2022_Article_159.nxml--New_Zealand_white_rabbits; 40850_2022_Article_159.nxml--Unnamed_4; 40850_2022_Article_159.nxml--Longissimus_dorsi; 40850_2022_Article_159.nxml--Unnamed_7
Caption: values among the reference genes were acquired via BestKeeper program analysis (Tables 1 and **2**)  Ranking values of reference genes stability calculated by BestKeeper based on CT in three different muscle tissues of these two species of rabbitsStd dev[± CT]RN18SACTBSDHAHPRT1PPICRPL13AGAPDHB2M

Paper: PMC10127086
